Paper: PMC2171332
Gene lists read by software from the paper's tables and supplementary files (Rummagene). Names were converted to human gene symbols, whatever the organism studied; row order is not kept.

Column: 200412151.nxml--Unnamed_0
Caption: set of nine genes was identified to be up-regulated >1.8-fold upon bacterial CEACAM stimulation (**Table I**)  Gene expression events that are common to OpaCEA-mediated engagement of CEACAM1 or 6GeneCRIMENGEPHB3GIT1KIAA1321KIAA0720MMP17SQV7LTCEB1
Genes (6): ENG, EPHB3, MMP17, ELOC, SLC35D2, GIT1
